Paper: PMC4882524
Gene lists read by software from the paper's tables and supplementary files (Rummagene). Names were converted to human gene symbols, whatever the organism studied; row order is not kept.

Column: srep26845.nxml--Unnamed_0
Caption: (22%) (Table 1). Correlations of Nmass and other variables differed from those of Narea (**Table 2**)  Pearson correlation coefficients between variablesNareaSLALSLDWTSNTSKTSPMATMAP
Genes (6): SGSM3 TSKU LIAS TSN SLA THBS1
